Paper: PMC7212670
Gene lists read by software from the paper's tables and supplementary files (Rummagene). Names were converted to human gene symbols, whatever the organism studied; row order is not kept.

Column: 13000_2020_Article_962.nxml--Genetic_Variants
Genes (11): PTEN AKT1 TP53 HRAS NTRK1 PIK3CA KRAS NRAS TERT BRAF RET
